Paper: PMC3568907
Source: Rummagene, which extracts columns of genes from supplementary tables. Genes are given as human symbols even where the study used another organism, and not in the table's order.

Column: gtc0018-0001-SD10.xls-Ligand_mammals-Unnamed_1
Caption: system and used “G” to indicate each group (Table 1, and Tables S2 and **S3**)
Genes (31): CXCL9, CCL22, CCL1, CCL23, CXCL12, CXCL10, CCL14, CCL15, CCL26, CCL5, CCL21, CCL24, CCL13, CCL16, CCL17, CCL8, CXCL11, CCL2, CXCL16, CCL27, CCL7, CXCL14, CCL19, CXCL13, CCL20, CX3CL1, CCL28, CCL18, CCL25, CCL11, CXCL17

Column: gtc0018-0001-SD10.xls-Ligand_mammals-Unnamed_3
Caption: system and used “G” to indicate each group (Table 1, and Tables S2 and **S3**)
Genes (28): CXCL17, CCL17, CXCL11, CXCL14, CCL24, CXCL12, CCL23, CCL27, CXCL10, CCL16, CXCL13, CCL26, CXCL6, CCL4, CCL25, CCL11, CXCL9, PF4V1, CXCL8, CX3CL1, CCL5, CCL21, CCL22, CCL28, CCL20, CCL2, CXCL16, CCL19

Column: gtc0018-0001-SD10.xls-Ligand_mammals-Unnamed_4
Caption: system and used “G” to indicate each group (Table 1, and Tables S2 and **S3**)
Genes (31): CX3CL1, CCL27, CCL2, CCL8, CXCL8, CCL1, CCL22, XCL1, CCL14, CXCL9, CXCL10, CCL24, CCL25, CCL23, CCL17, CCL21, CXCL14, CXCL13, CXCL6, CXCL12, CCL28, CXCL17, CCL20, CXCL16, PF4V1, CXCL11, CCL3, CXCL1, CCL5, CCL19, CCL16

Column: gtc0018-0001-SD10.xls-Ligand_mammals-Unnamed_5
Caption: system and used “G” to indicate each group (Table 1, and Tables S2 and **S3**)
Genes (17): CXCL14, CCL21, CCL24, CCL26, CCL1, CCL28, XCL1, CXCL12, CXCL10, CCL20, CXCL9, CCL5, CCL22, CXCL8, CX3CL1, CXCL11, CCL19

Column: gtc0018-0001-SD10.xls-Ligand_mammals-Unnamed_6
Caption: system and used “G” to indicate each group (Table 1, and Tables S2 and **S3**)
Genes (12): CCL19, CCL5, CXCL14, CCL1, CCL28, CXCL10, CCL22, CCL20, CCL25, CX3CL1, CXCL12, CCL26

Column: gtc0018-0001-SD10.xls-Ligand_mammals-Unnamed_7
Caption: system and used “G” to indicate each group (Table 1, and Tables S2 and **S3**)
Genes (9): CCL27, CXCL11, CXCL14, CXCL8, CXCL12, CCL17, CCL21, CXCL10, CCL22

Column: gtc0018-0001-SD10.xls-Ligand_birds_lizard_frog-Unnamed_1
Caption: system and used “G” to indicate each group (Table 1, and Tables S2 and **S3**)
Genes (10): CCL20, CCL5, CCL1, CX3CL1, CCL28, CCL17, CXCL14, CCL19, XCL1, CCL21

Column: gtc0018-0001-SD10.xls-Ligand_birds_lizard_frog-Unnamed_2
Caption: system and used “G” to indicate each group (Table 1, and Tables S2 and **S3**)
Genes (10): CCL20, XCL1, CCL5, CCL1, CCL28, CCL21, CX3CL1, CXCL14, CXCL12, CCL17

Column: gtc0018-0001-SD10.xls-Ligand_birds_lizard_frog-Unnamed_3
Caption: system and used “G” to indicate each group (Table 1, and Tables S2 and **S3**)
Genes (10): CX3CL1, CCL19, CCL1, CXCL14, CXCL12, XCL1, CCL28, CCL5, CCL20, CCL21

Column: gtc0018-0001-SD10.xls-Ligand_birds_lizard_frog-Unnamed_4
Caption: system and used “G” to indicate each group (Table 1, and Tables S2 and **S3**)
Genes (5): CCL20, CXCL14, CXCL12, XCL1, CCL28

Column: gtc0018-0001-SD10.xls-ChemR_mammals-Unnamed_1; gtc0018-0001-SD10.xls-ChemR_mammals-Unnamed_3
Caption: system and used “G” to indicate each group (Table 1, and Tables S2 and **S3**)
Genes (15): ACKR3, CXCR6, CCR4, CCR9, ACKR1, CCR6, XCR1, CCR10, CX3CR1, CXCR5, CXCR4, CCRL2, CXCR3, CCR8, CCR7

Column: gtc0018-0001-SD10.xls-ChemR_mammals-Unnamed_4
Caption: system and used “G” to indicate each group (Table 1, and Tables S2 and **S3**)
Genes (12): CCR10, CXCR6, CCR9, CCR8, CCR7, CXCR3, CX3CR1, CCR4, CCR6, CCRL2, CXCR4, ACKR1

Column: gtc0018-0001-SD10.xls-ChemR_mammals-Unnamed_5
Caption: system and used “G” to indicate each group (Table 1, and Tables S2 and **S3**)
Genes (13): CXCR6, CX3CR1, CCR10, CCR9, XCR1, CCRL2, CCR7, CCR6, ACKR1, ACKR3, CXCR5, CCR4, CXCR4

Column: gtc0018-0001-SD10.xls-ChemR_mammals-Unnamed_6
Caption: system and used “G” to indicate each group (Table 1, and Tables S2 and **S3**)
Genes (8): CCR4, CCR9, CCR7, CCR3, CXCR4, ACKR3, CCR10, CXCR5

Column: gtc0018-0001-SD10.xls-ChemR_birds_lizard_frog-Unnamed_1; gtc0018-0001-SD10.xls-ChemR_birds_lizard_frog-Unnamed_2
Caption: system and used “G” to indicate each group (Table 1, and Tables S2 and **S3**)
Genes (9): CCR7, CCR6, CCR9, CXCR5, XCR1, CX3CR1, CCR4, ACKR3, CXCR4

Column: gtc0018-0001-SD10.xls-ChemR_birds_lizard_frog-Unnamed_3
Caption: system and used “G” to indicate each group (Table 1, and Tables S2 and **S3**)
Genes (11): XCR1, CCR9, ACKR3, CXCR2, CCR7, CXCR4, CXCR5, CCR6, CCR4, CXCR6, CX3CR1

Column: gtc0018-0001-SD10.xls-ChemR_birds_lizard_frog-Unnamed_4
Caption: system and used “G” to indicate each group (Table 1, and Tables S2 and **S3**)
Genes (13): CCR4, CCR10, ACKR3, CXCR3, ACKR1, CXCR6, CX3CR1, CCR9, CXCR4, XCR1, CCR7, CXCR5, CCR6

Column: gtc0018-0001-SD10.xls-ChemR_fish-Unnamed_5
Caption: system and used “G” to indicate each group (Table 1, and Tables S2 and **S3**)
Genes (9): CCR6, CXCR4, CCR10, CXCR6, CCR9, ACKR3, CXCR5, CCR4, CCR7

Column: gtc0018-0001-SD11.xls-Ligand_ChemR-Unnamed_19
Caption: and chemokine receptor genes and the CVL numbers are shown in Fig. S5 and **Table S4**
Genes (9): CXCR5, CCR7, CXCR4, ACKR3, CCL20, CXCR2, CCR6, CXCL14, CXCL12
